Paper: PMC9894581
Gene lists read by software from the paper's tables and supplementary files (Rummagene). Names were converted to human gene symbols, whatever the organism studied; row order is not kept.

Column: v1.xml-Table_2-Gene
Genes (18): BCL11A, BLK, CAMK1D, EDN1, HBS1L, IL2RA, MAP3K1, MYB, NOS1AP, PAG1, POPDC1, POPDC3, RBM38, RFX6, SCN5A, SNCA, SORT1, TMEM106B

Column: v1.xml-Table_2-cS2G_prediction
Genes (11): ABCB6, CAMK1D, IL2RA, MAP3K1, MYB, PHACTR1, RBM38, RFX6, SCN5A, SNCA, ZBTB10
